Paper: PMC7269231 (part 1 of 3)
Source: Rummagene, which extracts columns of genes from supplementary tables. Genes are given as human symbols even where the study used another organism, and not in the table's order.

Column: pone.0233058.s001.xlsx-RADS2-Gene_refgene
Caption: with blood from same patient using MuTect2[13] and all variants were annotated using ANNOVAR[14] (**S1 Data**)  (XLSX)  Click here for additional data file
Genes (701): A3GALT2, AAMP, ABCA1, ABCA12, ABCA13, ABCA4, ABCB4, ABI3BP, ADAM2, ADAM22, ADAMTS12, ADAMTS13, ADD1, ADGRA1, ADGRV1, AGBL4, AHNAK, AKAP4, AKAP9, AKR7L, ALDH1A1, ALDH1A2, ALDH3B2, ALDH7A1, ALG5, ALMS1, ANGPT1, ANGPTL2, ANK1, ANKRD1, ANKRD13C, ANKRD17, ANKRD30A, ANKRD30B, ANKRD36C, ANKS1B, ANO5, ANXA6, AP1M1, AP4S1, APAF1, APH1B, APOA2, APOH, ARAP2, ARHGAP17, ARHGEF11, ARHGEF17, ARHGEF26, ARHGEF37, ARID3A, ARNT, ARPC3, ATF7IP, ATG3, ATP1A2, ATP4A, ATP8A2, BAGE, BAIAP2L1, BAP1, BCAS4, BMPER, BOLA1, BTBD16, C11orf16, C12orf42, C12orf43, C16orf90, C19orf81, C1S, C2orf72, CACNA2D1, CACNB2, CACNG8, CADPS, CALB1, CALCR, CAMKMT, CAPN7, CAPNS1, CARF, CARMIL2, CATSPERG, CAVIN4, CCDC191, CCDC9B, CCNJL, CD177, CDH3, CENPE, CEP128, CEP250, CEP350, CEP70, CEP85L, CERKL, CERS6, CFAP43, CFAP46, CFAP65, CFHR4, CHFR, CHORDC1, CHRM5, CHRNB3, CHTF8, CNTN4, CNTN6, CNTNAP2, CNTNAP5, COL11A1, COL19A1, COL1A2, COL21A1, COLEC12, CORO2B, COX7A2, CPB1, CPEB1, CPLANE1, CPNE8, CR1, CR1L, CRACDL, CRB1, CRYBG3, CSHL1, CSMD3, CTNNA2, CTNNA3, CTSF, CTTN, CUL5, CYBB, CYFIP1, CYP2A7, CYP2S1, CYP39A1, DAW1, DBT, DBX2, DCAF6, DCAF8L2, DCDC1, DCUN1D1, DDX41, DDX43, DEFB126, DENND1B, DGKB, DHRS12, DHX34, DHX37, DHX38, DLC1, DLL1, DMD, DMRT3, DMXL2, DNA2, DNAJC6, DNAJC8, DNMT3A, DOCK5, DPP6, DPYD, DUSP10, DUSP12, DYNC1I1, DYNC2H1, DYNC2I1, EBF4, EDN2, EFCAB5, EGFL7, EGFLAM, EHMT1, EIF2AK1, ELAPOR2, ELP2, EMCN, EMSY, ENAH, ENPEP, EPHA6, EPHB3, EPHX1, ERBB4, ERCC8, ERICH6, ETFA, ETNK2, EVPL, FAM131B, FAM135B, FAM227B, FAM78B, FAM90A1, FARP2, FBN2, FBN3, FBXO25, FBXW10, FBXW4, FCN2, FGD4, FGF9, FHL5, FILIP1L, FLG, FMN1, FMNL2, FMO3, FOLH1, FOXD4L1, FOXP2, FPGT, FRG2, FRY, FSTL3, FSTL4, FSTL5, FUT2, FUT8, FUZ, FYB1, GABRG1, GABRG3, GABRR1, GABRR3, GARIN2, GARNL3, GATA3, GDF10, GDPD5, GGNBP2, GJB5, GLCE, GNA11, GOLGA2, GOLGA6L2, GPATCH8, GPR149, GREB1, GRIN1, GRM7, GTF2A1, GTF2F1, GUCY1A1, GUF1, GYPA, H4C16, HAO1, HAPLN1, HECTD4, HEY1, HHIPL1, HHLA2, HLTF, HNRNPL, HORMAD2, HOXD13, HRNR, HSPA14, HSPG2, HYDIN, IFT52, IGF2R, IGFN1, IL10RB, IL15, IL18, IL6R, IMPG2, INA, INSC, INSR, IQGAP1, IQGAP2, IRAK3, IRF2BP2, IRF7, ITCH, ITGA8, ITIH4, ITIH5, JAG1, JCHAIN, KALRN, KANSL1, KATNB1, KCNH3, KCNH7, KCNJ3, KCNQ3, KCNQ5, KCNS2, KCNT2, KDM2A, KDM4C, KDR, KIAA0319L, KIAA1210, KIF21A, KIF2A, KIF2B, KIF5B, KIRREL1, KLF15, KLHL20, KLHL4, KLHL5, KMT2C, KPNA1, KPTN, KRTAP9-4, KY, L3MBTL4, LAMA1, LAMA4, LDHA, LDLRAD4, LENG9, LIMCH1, LIPG, LPIN2, LRCOL1, LRP1, LRP1B, LRP2, LRPPRC, LRRC4B, LRRC69, LRRIQ1, LRRK2, LUZP2, LVRN, MAB21L1, MAG, MAP3K14, MAPK10, MARK3, MB, MBTD1, MCM2, MCTP2, MECOM, MED13, MED15, MED18, MEF2C, MEGF11, MFF, MILR1, MKI67, MLLT3, MLXIPL, MORC1, MPHOSPH10, MPRIP, MRPL38, MS4A3, MTFR2, MTR, MTREX, MTSS2, MTUS1, MUC2, MUC20, MUC3A, MUC4, MYB, MYCT1, MYEF2, MYH2, MYO15A, MYRIP, MZT2B, NAALADL2, NALCN, NBAS, NCR2, NELL1, NEO1, NEXMIF, NFATC3, NFKBID, NHS, NKAIN3, NLRP7, NME8, NOSIP, NOTCH2, NOVA2, NPAT, NPEPPS, NR1H4, NR5A1, NRDC, NRXN1, NSD2, NT5C1A, NTHL1, NYAP1, NYAP2, OAZ1, ODAD4, OMA1, OPTN, OR1S2, OR2AG2, OR3A1, OR52K1, OR5D13, OR5M11, OR6C6, OR6C70, OR6M1, OTOGL, OTOP2, P2RX4, P3H1, P4HA3, PADI2, PAK3, PARD3B, PARM1, PARP10, PARP8, PARS2, PBXIP1, PCDH11X, PCDH9, PCDHA7, PCDHB10, PCLO, PCNX1, PCSK5, PDCD10, PDE3A, PDE6A, PDGFRA, PDZD8, PELP1, PGD, PGM5, PHC3, PHF20L1, PIEZO2, PIK3C2A, PIK3CA, PKD1, PLCXD3, PLEKHF1, PLSCR4, PLXNA4, POLD2, POLG2, POLN, POM121L12, POTEF, POU1F1, PPA2, PPIA, PPP1CB, PRB1, PRDM14, PRDM5, PREX2, PRF1, PRG3, PRKD1, PRPF6, PRPSAP2, PRR11, PRSS1, PRSS3, PRUNE2, PSAT1, PSEN2, PSG1, PSG3, PSKH2, PTPRD, PTPRH, PTPRM, PTPRN, PTPRN2, PTPRO, PTPRR, QTMAN, RAB3C, RALGPS2, RANBP2, RAPGEF6, RBBP8, RBM23, RECK, RETREG1, REV3L, RGS22, RGS7, RHBDD3, RHEBL1, RHOA, RHOQ, RIMS2, RIPK4, RLIM, RNF144A, RNF17, RP1, RP2, RPF2, RPL13A, RPL6, RPS6KA1, RPSA, RSPH3, RTN2, RTN4IP1, RUMY2, RUNX1T1, RYR3, SAMD4A, SCIN, SCN1A, SCN2A, SCN4A, SCN9A, SCOC, SDF4, SELP, SEMA6D, SENP6, SERBP1, SERINC5, SERPINE2, SETD3, SETD5, SETDB1, SF3A3, SF3B1, SGF29, SGSH, SI, SIAH3, SIGLEC1, SIGLEC15, SKA3, SKIC3, SLC12A5, SLC15A5, SLC19A3, SLC25A13, SLC25A53, SLC38A6, SLC44A5, SLC45A4, SLC5A9, SLC9C1, SLCO1A2, SLCO1B3, SLCO2B1, SLF1, SLIT1, SLK, SMC4, SMC5, SORCS1, SOX17, SPATA31D1, SPATA6, SPATS1, SPICE1, SPMIP4, SPOPL, SRP19, SRSF8, ST8SIA2, STAM2, STEAP4, STIL, STIM1, STK32A, STK32B, STUB1, STXBP5L, SULT1E1, SYCE1, SYNE1, SYNE2, SYNGAP1, SYNM, SYNPO, TASOR2, TBC1D4, TBX15, TBX20, TCIM, TDG, TDRD3, TECTB, TF, TLCD3A, TM6SF2, TMA16, TMEFF2, TMEM132D, TMEM167A, TMEM245, TMEM25, TMEM63B, TMIGD1, TNRC18, TNS1, TP53, TPTE, TRDN, TRIM43, TRIM49, TRIM49B, TRIM55, TRIM68, TRIML1, TRIP12, TRIP4, TRMT6, TRPA1, TRPC1, TRPM5, TTC39C, TTC8, TTLL9, TTN, TTYH2, TUSC1, TYR, TYW1, TYW5, UBA6, UBE4A, UBR3, UFL1, UGGT2, UGT1A7, UGT1A8, UGT1A9, UQCRC1, USH1C, USP20, USP24, USP28, USP40, VEPH1, VPS53, VWA3B, VWA8, VWCE, WARS1, WDR17, WDR18, WDR20, WDR33, WDR90, WHRN, WTIP, XIRP1, XIRP2, XKR3, XKR4, XRCC6, ZAN, ZBTB20, ZBTB4, ZFAT, ZFP28, ZFP30, ZGRF1, ZNF136, ZNF208, ZNF214, ZNF224, ZNF234, ZNF415, ZNF445, ZNF471, ZNF497, ZNF511, ZNF512B, ZNF518A, ZNF547, ZNF549, ZNF585A, ZNF606, ZNF676, ZNF704, ZNF790, ZNF816-ZNF321P, ZP2

Column: pone.0233058.s001.xlsx-RADS3-Gene_refgene
Caption: with blood from same patient using MuTect2[13] and all variants were annotated using ANNOVAR[14] (**S1 Data**)  (XLSX)  Click here for additional data file
Genes (469): AARS1, AASDH, ABCA10, ABCB6, ABCC3, ACAN, ACSM1, ACSM2A, ADAM10, ADAMTSL1, ADGRG6, ADGRV1, ADORA1, AFM, AGGF1, AHNAK, AK2, ALDH16A1, ALDH2, ALLC, ALOX15B, ANKRD30B, ANKUB1, ANP32B, APOB, AQP7, ARGFX, ARHGEF40, ARHGEF9, ARMH3, ARPC3, ARSB, ASXL2, ATP10A, ATP13A3, ATR, ATXN2L, AVPR1A, AXIN2, B3GNT3, BAZ2B, BBS2, BBS7, BLK, BNIP2, BTBD16, BTNL9, C22orf42, C2CD3, C3orf49, C7orf57, C9orf78, CACNA1C, CACNA1E, CAD, CAND1, CAPN6, CASP8, CASQ2, CATSPER2, CATSPERB, CBLB, CCDC12, CCDC134, CCDC38, CCDC60, CCDC66, CCDC73, CCDC88C, CCNT1, CD247, CD55, CDC42BPG, CDYL2, CEP85L, CERT1, CFAP184, CFAP418, CFAP47, CFTR, CHIT1, CHMP5, CHRNB2, CHRND, CHST7, CIITA, CKAP2, CLASRP, CLK1, CLN6, CMYA5, CNOT6L, CNTN4, CNTNAP4, CNTNAP5, CNTROB, COL4A5, COPA, COPS3, COX5B, CPEB3, CPS1, CRACR2A, CRISP1, CROCC, CRYBB2, CSRP2, CTDP1, CTSH, CUL9, CYRIB, CYSLTR1, DCAF1, DCUN1D2, DCX, DDB1, DDX19B, DDX60L, DENND2B, DGKG, DIS3L2, DISC1, DMXL1, DMXL2, DNAH5, DNASE2, DNHD1, DOCK4, DOCK5, DOCK7, ECHDC1, EDA, EFCAB7, EGFLAM, EHBP1L1, ELAPOR2, ELMO1, ELP1, ENOSF1, EP300, EPB41L5, EPHA3, EPS8L2, ESCO1, ESPNL, EVI5L, EXOC7, FAM221B, FAM3A, FAT1, FAT3, FBXL7, FBXO32, FCHO2, FGD4, FIG4, FOXF2, FRG1, FRMD8, FRMPD3, FSCN1, FSIP2, GABBR2, GABRA1, GANC, GLDN, GPATCH8, GPHN, GPS1, GREB1L, GRID2, GRIK1, GRM2, GSTA2, GUSB, H3-5, HAL, HAT1, HBA1, HDAC9, HEATR5B, HHATL, HIVEP3, HMCN1, HNRNPDL, HNRNPM, HOMER1, HR, HRNR, HS3ST4, HSBP1L1, HTR3A, HYDIN, ID1, IDH3G, IFNAR1, IFT52, IFTAP, IGF2BP3, IGSF22, IL13RA2, IL1R1, INO80, INSC, IRS4, ITSN2, IZUMO3, JAM2, KANK4, KCNT2, KIAA0930, KIAA1671, KIFC3, KLF6, KLHL15, KLHL4, KLK6, KMT2E, KMT5A, KNOP1, KRT82, L2HGDH, LAMA4, LAMB3, LDB3, LDHA, LILRB1, LINGO2, LRP10, LRP2, LRRC75A, LRTOMT, LUM, MAGEA10, MAGEE2, MAGI1, MAP3K12, MAP4, MAP7, MAPKAPK2, MC5R, MCPH1, MGRN1, MGST3, MIIP, MIS18BP1, MLC1, MLEC, MOSPD2, MOV10, MPP1, MROH2B, MRRF, MS4A5, MSR1, MTNR1A, MUC16, MUC19, MUC5B, MYO1A, MYO3A, MYSM1, NAMPT, NANOG, NBPF1, NCOA1, NEBL, NECAB1, NETO1, NF1, NFKBIB, NIT1, NKAIN3, NKD2, NLRP12, NMI, NOMO1, NOP56, NOTCH1, NRCAM, NRG2, OBSCN, OCM2, OPCML, OR11G2, OR13C3, OR1S2, OR5M9, OR6C3, OR6K6, OR8D4, PAPOLB, PARP4, PCDHGB3, PCDHGC5, PCNP, PGAM5, PHF10, PHF14, PHOX2B, PHYH, PIK3C2A, PJA2, PKD1L2, PLA2R1, PLCB4, PLEC, PLEKHM3, POF1B, POLE2, POLR1B, POLR2J3, PPARG, PPP1R2B, PRAMEF18, PRCP, PRDM2, PRKAR2A, PRL, PRRC2A, PRRC2C, PRSS3, PSMF1, PTCH2, PTGER2, PTK7, PTMA, PTPN12, PTPN3, PTPRO, PWWP3B, RAB3GAP1, RANBP2, RB1, RDX, RESF1, RET, RHBDF2, RICTOR, RNF215, RP2, RPAP3, RPGRIP1, RPGRIP1L, RPL7, RPRD2, RPUSD1, RTKN2, RXFP1, RXRA, RYR1, RYR2, SAAL1, SART1, SBF1, SDE2, SEMA5A, SENP2, SENP7, SETD2, SHANK2, SHOX2, SHPRH, SIL1, SLBP, SLC13A1, SLC26A3, SLC26A5, SLC30A6, SLC37A4, SLC44A2, SLC44A3, SLC5A8, SLC9A8, SLCO1C1, SMAD4, SMPD4, SNRNP200, SNX2, SOCS5, SORBS1, SPAG17, SPDYC, SPHKAP, SPINK6, SRSF11, SSBP2, STAB2, STAM2, STAT1, SUPT20H, SUSD6, SYNGAP1, SYT4, TAF15, TARBP1, TBC1D26, TBCK, TCF7, TCP11L2, TDRD9, TEP1, TERF1, TFAP2B, TIE1, TLL1, TMEM132D, TMEM215, TMEM63B, TMPRSS3, TMX1, TNS2, TPO, TPTE, TPTE2, TRAM1, TRAPPC13, TRDN, TRIL, TRIM2, TRIM52, TRIM64B, TRMT9B, TYRO3, UBR4, UBR5, UBXN8, UCKL1, UGGT1, UNC5C, UNC5D, UNC79, USP25, USP26, USP28, USP40, VANGL1, VCAN, VCP, VIPR2, VIRMA, VTCN1, VWA3B, VWF, WASHC2C, WDR17, WDR49, WDR82, WRAP53, XAF1, XPO5, YKT6, YLPM1, YWHAQ, ZBTB41, ZC2HC1C, ZC4H2, ZDHHC15, ZFC3H1, ZNF134, ZNF135, ZNF235, ZNF415, ZNF440, ZNF644, ZNF681, ZNF761, ZNF837, ZZEF1

Column: pone.0233058.s001.xlsx-RADS4-Gene_refgene
Caption: with blood from same patient using MuTect2[13] and all variants were annotated using ANNOVAR[14] (**S1 Data**)  (XLSX)  Click here for additional data file
Genes (273): ABCG1, ABL2, AK2, AKAP9, ALOX5AP, ANK3, ANKRD36C, ANTXR1, AP2M1, AQP7, ARHGAP30, ARHGEF10, ARMC9, ATF7IP2, ATP2A1, ATP2C1, ATR, ATRN, BCAM, BCLAF1, BICC1, BIN1, BIRC2, BMAL2, BMP5, BMPER, C22orf42, C3, CACNA1S, CAPN1, CARD11, CARD18, CARMIL1, CASP8, CBL, CCDC74B, CCNT2, CD244, CD86, CEMIP, CFL1, CIMAP1C, CNTN5, CNTNAP3, COL14A1, CPVL, CSMD3, CSNK2A1, CTNND1, CYP19A1, DAZL, DCC, DDC, DDX19B, DDX55, DDX60L, DGCR6L, DNAAF4, DNAH3, DNASE1L2, DNHD1, DNMT3A, DOCK7, DSEL, DSP, DST, DYNC1H1, DYSF, ECI2, EFR3B, FANCD2, FLG2, FOLH1, FOXG1, FREY1, FRG2C, FRY, FSHR, FSIP2, GABRG2, GCM1, GLRB, GOLGA8R, GPAT3, GXYLT1, HCFC2, HCK, HDC, HECTD4, HEXA, HSCB, HYOU1, ICA1, ID1, IFT172, IL12B, IL12RB2, INSL6, INTS2, IRAK2, ITGA6, KCNB2, KCNH2, KCNMA1, KCNRG, KCTD15, KCTD9, KDM2B, KIAA0825, KIF21A, KIRREL2, KPNA6, KRT6B, KRT86, KRTDAP, LACTBL1, LAMA2, LAMA4, LDLRAD4, LEPR, LPCAT1, LRGUK, LRIF1, LRRC34, LRRC37B, LRRCC1, MBD5, MCM10, MDGA2, MED23, MIDEAS, MINDY1, MOB3C, MPHOSPH9, MPP4, MSH2, MSX2, MTRF1, MYH7, MYO1B, MYO6, MYOM1, NBEA, NBPF1, NBPF20, NOL4, NOSTRIN, NOX1, NPHP1, NUP88, OGDH, OR1L6, OR52H1, OR5L2, OR9Q1, OSBP2, OSBPL3, OTOA, PAFAH1B1, PAFAH2, PAK1, PARP1, PCARE, PCDHA6, PCDHA9, PCLO, PCNA, PDE6A, PDE8B, PDGFRA, PDILT, PEX3, PGAP1, PHACTR4, PLA2R1, PLCB4, PLD3, PLEK, POLR3B, POTEF, PPM1K, PRAMEF1, PRPF3, PRRC2B, PRSS1, PSIP1, PTEN, PTS, RAB3A, RAD51AP2, RAPGEF4, RBBP6, RBM12B, RBM15, RICTOR, RIMBP2, RIOK1, RNF20, ROBO1, RPL37, RPS6KA5, RTN4IP1, SCN11A, SCN2A, SEMA3A, SEZ6, SH3TC1, SHARPIN, SHLD2, SI, SIPA1L2, SLC30A7, SLC39A6, SLMAP, SNRNP200, SNTG1, SOX13, SPTAN1, SRPK2, SSBP2, STAM2, SUSD2, SVEP1, SYCP2, SYNE1, SYTL2, TAS2R31, TAS2R46, TBX19, TCN1, TECTA, TEX26, THADA, THSD4, TLL1, TMEM184C, TNFRSF1A, TP53, TPTE, TRAPPC13, TRIM49C, TRPC1, TSNAXIP1, TTC27, TTC33, TTF1, UNC13D, USF3, USH2A, USP15, USP24, USP8, WASHC4, WBP4, WDHD1, WDR3, WNT8A, XDH, XIRP2, ZBTB7A, ZC3H6, ZFP28, ZFP91, ZKSCAN5, ZNF160, ZNF26, ZNF280B, ZNF324, ZNF415, ZNF461, ZNF705G, ZRANB3, ZZZ3

Column: pone.0233058.s001.xlsx-RADS5-Gene_refgene
Caption: with blood from same patient using MuTect2[13] and all variants were annotated using ANNOVAR[14] (**S1 Data**)  (XLSX)  Click here for additional data file
Genes (369): ABCA12, ABCA9, ABCB4, ACAP3, ACSL6, ADAMTS7, ADAP1, ADCY10, ADRA2C, AEBP1, AHNAK2, ANKRD18A, ANKRD24, ARL6IP6, ASIC2, ATP11A, ATP6AP1, ATR, BAG1, BCL2A1, BNIPL, C1QTNF4, C5, C8orf58, CADM3, CAMK1G, CAMTA2, CASP8, CASP8AP2, CBL, CCDC141, CCDC158, CCDC171, CD33, CD48, CD79A, CDH2, CDH3, CDH8, CEP162, CEP164, CERS3, CFAP96, CHAT, CILP, CLCNKB, CLHC1, CMYA5, CNTN1, COBLL1, COG5, COL11A1, COL25A1, COL4A1, COL5A3, COL6A3, COMMD10, COMMD9, COPS4, CRBN, CRIPTO, CSPP1, CYP4A11, CYS1, DCLK1, DCP1B, DHRS7B, DHX32, DHX57, DIRAS1, DLG3, DMBT1, DNAH5, DNAH8, DNAI1, DNAJC10, DNAJC6, DOCK8, DOCK9, DPY19L1, DPY30, DRGX, DST, DUSP3, E4F1, ECPAS, ELAC2, ELAPOR2, EPB41L1, EPHA7, EPHB6, ERG, ERGIC1, ERICH2, ERICH3, ESRRA, EVC, EVI5L, FBRSL1, FBXL8, FBXO9, FCGR3A, FES, FGD6, FGFR3, FLNA, FLOT2, FLT1, FMN2, FOXB1, FREM2, FRG1, FRMPD4, FUS, FUZ, FYCO1, GADL1, GAL3ST4, GML, GPC6, GPT2, GRAMD2B, GRHL2, GRIA1, GRIN2A, GTF3C3, GTPBP8, HECTD4, HEPH, HNRNPK, HOMER1, HS6ST2, HSPA12A, HYDIN, IL18R1, INVS, IPO7, JAK2, KCNIP4, KCTD10, KHDRBS2, KIAA0513, KIAA1191, KIF14, KIF4A, KIF4B, KIR2DL3, KLHL22, KLHL27, KMT2C, KRT20, LAMA1, LAMA5, LAMB2, LDHA, LEKR1, LEPR, LFNG, LIN7B, LINGO2, LIPN, LPIN1, LPL, LRP1B, LRPPRC, LRRCC1, LYST, MAMLD1, MAOB, MAP1B, MAP2K3, MAP3K2, MBD5, MCCC1, MCMDC2, MICALL2, MMP26, MORC4, MPDZ, MPL, MTF1, MTMR14, MTSS1, MYH2, MYH3, MYH8, MYH9, MYO5A, NAAA, NABP2, NACAD, NAMPT, NAV1, NCOR1, NDRG1, NEO1, NFE2L2, NKAIN3, NKAPL, NLRP9, NME8, NNT, NOSIP, NOTCH1, NPHP4, NRXN1, NTM, NUP133, NWD2, OIT3, OPLAH, OR10W1, OR4K14, OR51T1, OXCT1, PAK2, PAX9, PCDH9, PCNX1, PDE8A, PDS5B, PDSS1, PECR, PHF20, PHTF1, PIAS2, PLCH1, PLEKHG1, PLEKHG4B, PLXNB3, POLR2A, POLR3A, POM121, PPARGC1A, PPIL3, PPP6R3, PRB4, PROSER1, PSAT1, PSKH1, PSME4, PTDSS1, PTPRC, PTPRZ1, QDPR, RAB10, RAG1, RAG2, RALY, RARS2, RASAL2, RBMX, RBMXL1, RHBDF1, RIC1, RIGI, RIMS2, RNASET2, RNF10, RNF157, ROCK1, RPL18A, RPS25, RPS6KA6, RUBCN, SAMD4A, SBNO1, SBSN, SCYL2, SEMA3B, SENP7, SFR1, SH3BP4, SH3TC1, SHLD2, SIRPG, SIRT3, SIX5, SKP2, SLC18A2, SLC1A3, SLC22A9, SLC25A22, SLC26A4, SLC2A14, SLC2A5, SLC35A2, SLC35D2, SLC43A2, SLC44A2, SLC5A1, SLC6A13, SLC7A14, SMARCAL1, SNTB1, SNX5, SOX3, SP4, SPTSSB, STAP2, STARD8, STAT2, STS, SYPL1, TAF4B, TAF7L, TCF21, TCOF1, TERT, THSD7A, THUMPD1, TMEM131, TMEM132A, TMEM208, TMEM245, TMEM62, TNIK, TNIP3, TNRC18, TOGARAM2, TOPBP1, TP53, TPP1, TRIM13, TRIO, TRIP11, TSC2, TSSK1B, TTI1, TTN, TTYH1, TUBGCP3, TXN, UBE3B, UBR2, UBXN7, UNC13A, UNC93B1, UQCC1, USP14, USP17L7, UTP14A, VCX, VPS13B, VPS13D, VSIG4, WDR49, WNK3, WT1, XIAP, YBX3, YTHDF3, ZBTB16, ZC3H13, ZDHHC13, ZEB2, ZFHX2, ZFHX4, ZFP64, ZMYND8, ZNF141, ZNF208, ZNF385B, ZNF530, ZNF610, ZNF717, ZNF766, ZNF99, ZSCAN25

Column: pone.0233058.s001.xlsx-RADS6-Gene_refgene
Caption: with blood from same patient using MuTect2[13] and all variants were annotated using ANNOVAR[14] (**S1 Data**)  (XLSX)  Click here for additional data file
Genes (227): ABCA1, ABCC8, ACSL6, ADAMTS16, ADARB2, ADCY7, ADGRB3, AFDN, AKR7L, ALDH1L1, ANAPC7, ANKRD36C, AOPEP, APPL2, AQP7, ARHGAP32, ARHGEF12, ARPC3, ASH1L, ASXL1, AURKC, BAG3, BANK1, BCL2, BRD4, CAMSAP1, CARD8, CBLL2, CBLN3, CD2AP, CD3E, CDC14A, CDK11B, CDK17, CENPF, CENPK, CHD8, CHRNB3, CIP2A, CMYA5, CNDP2, COL18A1, COL27A1, COL9A1, COP1, CRTC1, CRYBG2, CSNK1A1, CWH43, CYP11B2, DAB2, DHRS12, DMD, DMGDH, DMRT2, DNAH7, DPY19L2, DR1, DSG1, DVL3, DYNC2H1, EDARADD, EFCAB5, EFEMP2, EIF2B4, EIF4G1, ELOVL2, ENPP1, ERCC6, EXOC4, EYA4, EYS, F13B, FAM131B, FAM81B, FCRLA, FGFR1, FLG2, FNDC3B, FOXP1, FREM2, GCN1, GPR158, GSN, HMGCL, HTT, IGSF9B, IL36G, IRF7, ITGA2, ITGB1, ITIH5, KAT8, KDR, KIF1B, KLHDC3, KLHL41, KLRF1, KMT2C, LAP3, LEP, LIPJ, LRP2, LYAR, MACC1, MAMDC4, MARK3, MCM4, MED27, MGAT5B, MICAL2, MINDY3, MMP16, MTERF3, MTUS1, MUC16, MUC4, MYH8, MYH9, NAALADL2, NBAS, NBEA, NBPF1, NCKAP1, NDUFAF6, NIN, NME9, NUP58, OAS1, OBSL1, OR10A3, OR1F1, OR5H14, OTOP1, PCDH11Y, PCDHGB5, PDE4A, PDS5A, PDZD8, PEAR1, PEX5, PGBD2, PIGK, PJA1, PKD1L2, PLEKHG2, PLEKHG5, PLEKHN1, PLS1, POM121C, POSTN, POTEC, PRKAA2, PRPF40A, PRPF6, PRRC2B, PRSS3, PSG3, PTMA, PURB, RAB6B, RADIL, RCSD1, RFPL4AL1, RFX3, RNF138, RYR1, SCG3, SCN11A, SECISBP2, SERPINA9, SF3B1, SHROOM3, SIDT2, SKOR1, SLC25A24, SLC26A1, SLC2A4, SLC71A1, SMC2, SORCS3, SPAG16, SPIC, SPOCD1, SRPK1, SULF1, SVEP1, SYNE1, TAF7, TAS2R31, TBATA, TBC1D5, TDRD1, TECTA, TMEM139, TMEM98, TNR, TOMM70, TPR, TPTE, TRAF1, TRANK1, TRIM21, TRIM28, TTC38, TTN, TXNRD1, UBE3C, UNC13C, UQCC1, USP3, UTP6, VPS41, VTA1, WDR64, XRRA1, YIPF5, ZDHHC11, ZNF106, ZNF107, ZNF282, ZNF33A, ZNF555, ZNF662, ZNF804B, ZNF98, ZNG1F

Column: pone.0233058.s001.xlsx-RADS7-Gene_refgene
Caption: with blood from same patient using MuTect2[13] and all variants were annotated using ANNOVAR[14] (**S1 Data**)  (XLSX)  Click here for additional data file
Genes (430): A1CF, ABCB4, ABCC8, ABI2, ACCSL, ADAM2, ADAMTS20, ADGRA2, ADGRG6, ADGRL3, AEBP2, AFDN, AFP, AHI1, AHSG, AK2, ALK, ALMS1, AMOT, ANAPC2, ANK1, ANKRD28, ANKRD36B, ANKRD36C, ANO1, ANO3, AP3B1, AP4B1, APCDD1, APMAP, APOBEC3B, APPL1, AREL1, ARHGAP15, ARHGEF26, ARHGEF4, ARHGEF40, ARRDC4, ASH1L, ASPSCR1, ATP11B, ATXN2, ATXN2L, BCL6B, BIRC6, BPIFB4, BRAT1, BRCA2, BTK, C2orf81, C3, C7orf57, C9orf85, CA12, CA8, CACNA2D1, CACNG7, CALCR, CAMK2A, CAPN12, CAPN3, CARD16, CASP7, CASP8, CCDC57, CCSER2, CD1D, CD200, CDC14A, CDK13, CELF5, CEP126, CFAP92, CFAP99, CFHR4, CFTR, CHD3, CHEK1, CHM, CHODL, CHRNA10, CHRNA3, CLASP1, CLBA1, CLEC4G, CLSTN3, CNNM2, CNOT2, CNTN6, COL11A1, COL19A1, COL1A2, COL4A4, COL7A1, COQ3, CPS1, CPT2, CRB3, CROCC, CSAG1, CSMD2, CSTB, CYP27B1, CYP2A6, CYP2C19, CYP2C8, CYRIB, CYTL1, DCAF13, DCC, DCUN1D5, DDHD1, DDX19B, DEFA4, DGKZ, DHX37, DHX57, DIAPH1, DIP2A, DLC1, DLG2, DMC1, DNAH1, DNAH11, DNAH12, DNAH14, DNAH9, DNAJC11, DNAJC3, DOCK2, DOCK8, DOK6, DPP6, DUS3L, EDIL3, EFCAB6, EGFR, ENTREP2, EP300, EPHA2, EPO, ERBB4, ERCC2, ERO1A, EXOC6, EXT1, FAM153A, FAS, FAT1, FBH1, FBN1, FBRSL1, FGD3, FMO3, FNDC1, FOXD4L1, GAB4, GALNT17, GARIN1B, GCC2, GDF5, GFM1, GLYCTK, GRIK1, GRM6, GRM7, GSTA4, H4C5, HDAC4, HEATR9, HLA-B, HNF4G, HOXD12, HSD3B2, HSP90AB1, IDH1, IDUA, IL17A, IL17RA, INTS2, ITGA2B, ITIH6, JAG1, JAM2, KAT2A, KAT8, KCTD11, KDM2B, KDR, KHDRBS2, KIF11, KIF15, KIRREL3, KMT2C, KNTC1, KRTAP5-1, L3MBTL4, LARGE1, LILRB2, LIN9, LOXL1, LPAR2, LPAR3, LRP1B, LRRFIP2, LRTM3, LTBP2, LURAP1L, LVRN, LYZL2, LZIC, MANBA, MAP3K13, MAP4K1, MAPK8IP2, MCAT, MCL1, METTL24, MRAP2, MRPS27, MS4A12, MTF1, MTIF3, MUC4, MYBPC3, MYL10, MYO1D, MYO3A, MYO5A, MYO5B, MYO6, MYO7B, MYOF, N4BP2L2, NAV1, NBEA, NBPF1, NCF2, NCR1, NDRG1, NDST4, NES, NETO1, NGFR, NIPAL2, NIPBL, NLGN2, NMRK2, NOTCH1, NR1H4, NRXN1, NRXN3, NT5E, NTRK3, OPA1, OPRK1, OR13C5, OR2M5, OTUD7A, OVCH1, PAK3, PALM2AKAP2, PAM, PARP2, PCDH15, PCDH19, PCDHA2, PCDHA3, PCLO, PCMT1, PDE11A, PDE3B, PDE4D, PDX1, PHLDB1, PIEZO2, PIH1D2, PKDREJ, PKHD1, PLCB4, PLEKHG4, PNPLA5, POLN, POSTN, POTEC, PPM1H, PRAMEF1, PREX2, PRKAR1A, PRR14L, PRTFDC1, PSG2, PTCHD1, PTK6, PTPRN2, PUDP, PXDNL, RAB27B, RAB3GAP2, RASA3, RASGRP4, RBMS1, RESP18, RETNLB, RGL3, RIPK4, RNF13, RNF213, RNF8, ROCK1, RPAP3, RPSA, RRAGD, RRAS2, RTBDN, RTTN, RYR2, SCN9A, SDHA, SDK2, SEMA3A, SETD1B, SETD5, SGCE, SGO2, SH3GL3, SLAIN1, SLC13A1, SLC22A13, SLC22A23, SLC25A13, SLC26A2, SLC2A11, SLC30A8, SLC4A7, SLC4A9, SLC5A12, SLC5A2, SLX9, SMAD2, SMAD6, SMARCA4, SMC3, SMIM17, SMIM21, SNRNP27, SORCS3, SORT1, SPACA1, SPOPL, SRI, SRSF4, STAM, STAT3, STAT6, STIL, SYT16, SZT2, TAF1L, TAF4, TAS2R13, TAS2R31, TAS2R46, TAT, TBL1XR1, TBX15, TDRD1, TENM4, TERB1, TFB2M, TG, TGM2, TIAL1, TICAM1, TKTL1, TM4SF5, TMEM174, TNFRSF11A, TNFSF11, TNIP3, TNKS2, TP53BP1, TRAF3, TRAPPC10, TRIB2, TRIM3, TRIM55, TRIM69, TRPM2, TSPAN32, TTBK1, TTC29, TTC3, TTC6, TTN, UAP1L1, UBE2O, USF1, USP26, USPL1, UTP20, UTRN, UVSSA, VPS13C, VPS13D, VPS37A, VWA5A, VWA5B1, WARS1, WDR64, WDR86, WDR89, WT1, ZBTB46, ZER1, ZFPM2, ZKSCAN2, ZNF12, ZNF207, ZNF208, ZNF219, ZNF396, ZNF467, ZNF578, ZNF600, ZNF615, ZNF676, ZNF726, ZNF804A, ZSCAN23

Column: pone.0233058.s001.xlsx-RADS8-Gene_refgene
Caption: with blood from same patient using MuTect2[13] and all variants were annotated using ANNOVAR[14] (**S1 Data**)  (XLSX)  Click here for additional data file
Genes (487): A1BG, AAK1, AASS, ABCA1, ABCC8, ABCF2, ABHD2, ABO, ACO1, ACSL6, ADAM17, ADAM9, ADAR, AEBP2, AGAP3, AGMO, AKAP8L, ALAS1, ALS2, AMZ1, ANKRD17, ANKRD31, ANKRD36C, ANKRD42, ANPEP, APH1B, ARIH1, ARRB2, ASH2L, ASPG, ASTN1, ATAD2B, ATP11B, ATP2A3, B4GALNT2, BAG3, BANF2, BCL7B, BLNK, BLTP1, BMP1, BPI, BRAT1, BZW1, C10orf88, C2CD5, C6orf118, C6orf62, CADPS, CALCOCO2, CALCR, CAMSAP3, CAPN12, CAPZA1, CASP8, CATSPERE, CC2D2B, CCDC110, CCDC121, CCDC13, CCDC150, CCDC154, CCDC74A, CCDC80, CCDC88A, CCL17, CD109, CDC14A, CDH3, CDIN1, CDK17, CDK2, CDK5RAP2, CDX2, CELSR1, CEP152, CEP295, CFAP46, CHCHD6, CHD7, CHUK, CLDN16, CLEC1A, CMYA5, CNTNAP2, CNTNAP3B, COL11A1, COL14A1, COL15A1, COL17A1, COL24A1, COPG2, CORO6, CPED1, CPN1, CRACDL, CRBN, CRTC3, CRYBG3, CRYZL1, CSF1, CSMD1, CTDSP1, CTNS, CUBN, CYP21A2, CYP2D7, DAAM2, DCHS2, DCLK2, DCXR, DENND10, DHX36, DIAPH1, DIAPH2, DIAPH3, DIDO1, DMBT1, DNM1L, DOCK3, DPYS, DSCC1, DSG4, DST, DUOXA1, DUSP22, DYNC1I1, DYNC2H1, EFCAB3, EGF, EHD4, ELF1, ELL3, ENPP1, EPC2, EPHA2, F2, FAM135B, FAM171B, FAM89B, FANCD2, FBLN2, FBXL17, FBXW7, FCGR2B, FGF14, FHAD1, FLG, FLNB, FLT3, FOXD2, FREM2, FREM3, FRG2C, FUT1, FYB2, GALC, GALNT12, GBE1, GCKR, GFRA1, GIGYF2, GIN1, GLCE, GLRA1, GMPR, GPAM, GPAT3, GRHL2, GRM8, GUCY1A1, GYPB, GYS1, H3C2, HAUS6, HCRTR2, HDAC1, HDC, HDGFL2, HECTD4, HELLS, HINT3, HMBS, HMGN3, HMOX2, HNRNPU, HPS5, HRAS, HYDIN, IDO2, IFT140, IGSF9, IKZF4, IL2RG, INPP4A, INTU, IRF6, ITGA6, ITGAE, ITK, JAK2, JTB, KBTBD2, KCNAB3, KCNJ16, KCNU1, KCTD8, KIAA0586, KIAA1210, KIF14, KIF16B, KIF20B, KIF3C, KIT, KLKB1, KLRG2, KMT2C, KRT86, LAMA1, LAMA2, LAMA4, LEF1, LHFPL3, LILRA1, LIMK1, LMNB2, LMNTD1, LOXL3, LPCAT2, LPIN2, LRGUK, LRP1, LRP2, LRRC63, LSM3, M6PR, MACO1, MAGI2, MALT1, MAPK10, MAPK8IP3, MAST2, MATN2, MBOAT2, MCEE, MEMO1, MGAT3, MIER1, MIX23, MLC1, MON2, MORC1, MPHOSPH9, MPPED1, MR1, MROH2B, MRPL9, MRRF, MST1, MTX3, MUC3A, MUTYH, MYL6B, MYO1C, MYO1D, MYO3A, MYO3B, MYRFL, NADK, NBPF1, NBPF20, NBPF8, NCAM2, NCOA2, NEBL, NEK10, NFKBIA, NKD1, NOC3L, NOL12, NOSTRIN, NOTCH1, NRP2, NSD3, OIT3, OPALIN, OPCML, OR2L2, OR52R1, OR7G2, OR8B2, ORC5, OSCAR, PAGE1, PAK3, PALLD, PBK, PCBP4, PCDH15, PCDH20, PCDHGA8, PCNX1, PCNX2, PDE4A, PDGFB, PEX1, PEX3, PEX6, PGR, PHGDH, PHYHD1, PITPNM1, PLCD3, PLEKHA2, PLEKHG5, PLEKHG7, PLOD2, PLPPR2, POC1B, POLA2, POLD3, POLR2J, POSTN, PPA2, PPCS, PRKCE, PRMT9, PROM1, PROM2, PRPF19, PRPSAP2, PRR29, PRX, PSTPIP2, PTGIS, PTK6, PTPN9, PTPRK, PXDN, PZP, RAB7A, RACGAP1, RAI1, RASA1, RBM10, RELN, RFX6, RGP1, RGPD3, RHAG, RHCE, RIMKLB, RIMS2, RIPOR3, RMDN1, RNF103, RPL30, RTTN, RYR1, RYR3, SAP30BP, SCARB1, SCFD1, SCN4B, SDAD1, SDCCAG8, SEC31A, SEMA3D, SEMA3E, SENP1, SERF2, SETX, SGCD, SGO2, SIRT2, SKOR2, SLC11A2, SLC12A3, SLC22A3, SLC22A5, SLC25A12, SLC25A47, SLC27A6, SLC38A2, SLC4A4, SLC5A12, SLITRK5, SMC5, SMG1, SNX31, SOX5, SPINK5, SPINT1, ST3GAL3, ST6GAL2, STAC3, STAG2, STARD3NL, SUGP1, SUPV3L1, SV2B, SYCP2, TACSTD2, TAFA5, TAMALIN, TARS1, TBC1D14, TBXAS1, TCF25, TCN1, TENM3, TENM4, TERT, TFCP2, TGFBI, THADA, TIAM1, TLL1, TMA16, TMC2, TMEM18, TMEM273, TMEM67, TMEM92, TNN, TNR, TOP6BL, TOX2, TP53, TPTE, TRAPPC12, TRIM23, TRIM43B, TRIO, TRIP12, TRO, TRPV3, TSEN2, TSHZ2, TTN, TUBGCP5, TXNDC15, UBC, UBR4, UBXN10, UNC13A, UNC79, UNC80, UPF3A, URI1, USP14, VCP, VEZF1, VMA21, VPS13C, VPS50, WASHC5, WDFY3, WDR17, WDR64, WDR7, WIPF1, WT1, ZBED11, ZBTB11, ZDHHC1, ZFHX4, ZKSCAN5, ZKSCAN7, ZNF225, ZNF334, ZNF43, ZNF468, ZNF469, ZNF497, ZNF534, ZNF598, ZNF606, ZNF676, ZNF705G, ZNF707, ZNF717, ZNF761, ZNF827, ZNF839, ZNG1B, ZSWIM2

Column: pone.0233058.s001.xlsx-RADS10-Gene_refgene
Caption: with blood from same patient using MuTect2[13] and all variants were annotated using ANNOVAR[14] (**S1 Data**)  (XLSX)  Click here for additional data file
Genes (337): AAMDC, ABCA3, ABCA9, ACE2, ADAM12, ADAMDEC1, ADAMTS12, ADAMTS7, ADCY2, AK2, ALOX5, ALPK2, ANKRD36, ANKS1B, ANXA1, ARHGAP32, ARID4B, ARPP21, ASAH1, ASB15, ASIC2, ASTN2, ASZ1, B3GNT3, BAP1, BCLAF1, BMP8B, C11orf21, C7, CADPS, CADPS2, CALCR, CALCRL, CARS1, CASP8, CAV2, CAVIN1, CCNQ, CCT8, CDKN2A, CFAP46, CHD1, CHRM2, CIITA, CLCN5, CLCNKA, CNTN1, CNTNAP4, COL11A1, COL4A1, COL4A5, COL6A3, CPT1B, CRYGC, CTNNA1, CTSH, CYB561, CYFIP1, CYP2C19, CYP2C9, DCBLD1, DCHS2, DCN, DDX11, DEFB115, DHX34, DNAH5, DOP1A, DPYD, DSTYK, DYNC1H1, DYNC2H1, DYNC2I1, ECHDC2, EDIL3, EGLN2, EP300, EPB41L2, ERCC6L2, ERGIC2, ERO1B, ETV5, EXOC6, EYA4, EZH1, FANK1, FAT1, FAT2, FAT4, FBN2, FHOD3, FIBP, FLT1, FOSL2, GARIN5B, GARRE1, GATAD2A, GATB, GDPD1, GEMIN5, GOLGA4, GPR155, GPR33, GPR37, GPRC5B, GPRC5C, GYPB, HAUS6, HDHD5, HIP1, HSD11B1, HSD17B13, HTN3, HTR1A, HYAL2, HYDIN, IDUA, IER5, IFT56, IGFL3, IGSF1, IGSF10, INPP5B, ITGB1, ITPR3, JAK1, JAKMIP1, JMY, KATNBL1, KCNN2, KCNQ2, KCTD15, KDM1A, KDM6A, KIR2DL1, KL, KLRC2, KRT75, KYNU, LAMA5, LDLRAD2, LHX1, LRRC63, LRRC8E, LRRN3, MAP2K3, MAP3K1, MAP4K2, MARK1, MATN2, MCPH1, MED23, MFSD2B, MGMT, MIA2, MIB1, MMAA, MRPL4, MRS2, MTPAP, MUC4, MUC5AC, MYB, MYH13, MYH9, MYO18B, MYO3A, MYO7B, MYOCD, MYOM2, NAGLU, NAV3, NBPF12, NEURL1, NF1, NKAIN3, NLRP3, NOMO1, NOTCH1, NPAS1, NUP88, OMG, OR1F1, OR2M7, OR2T6, OR4C3, OR4N4, OR51G2, OR56B4, OTOG, OTOL1, OTOP2, OTUD1, P2RX7, PABPC5, PAXBP1, PCDH10, PCDH17, PCDHA9, PCDHB8, PCYT1A, PDE11A, PDE3B, PDE4A, PDE6B, PDXK, PGAM2, PGR, PLCB3, PLEK2, PLEKHA7, PNKD, PNMA1, PNPLA8, POLD1, POM121L12, POSTN, PPP1R12A, PRAMEF2, PRB1, PRDM13, PRIM2, PRR11, PSG4, PSMD9, PTEN, PTPRD, PTPRQ, PXDN, RBBP6, RBFOX3, RBKS, RBM42, RBM44, RC3H1, RELN, RFT1, RGS12, RHBDL1, RIPK4, RNFT2, ROM1, RPA1, RPS13, RPS15, RRP12, RRP1B, RTCA, RWDD1, RYR2, SCAI, SCIN, SEC22A, SETSIP, SHISAL2B, SI, SIN3B, SIPA1L1, SKIC3, SLC11A2, SLC16A12, SLC22A2, SLC22A7, SLC24A3, SLC25A16, SLC39A10, SLC6A13, SLC75A1, SLCO5A1, SLIT2, SLITRK6, SMAD3, SMOC2, SP140, SPAG9, SPATA13, SPATA31D1, SPINK14, SPX, SRPK2, SRSF11, STRADA, STX2, SUCLG2, SUV39H2, TACR3, TANC1, TBC1D20, TBX20, TEP1, TGFBR2, TGFBR3, TGM1, THSD4, TLL1, TM2D1, TMEM273, TNFRSF11A, TNRC6B, TOMM70, TOP2A, TOPBP1, TOR1AIP1, TPTE, TPTE2, TRAF4, TRAM1, TRDN, TRIM48, TRIM64B, TRPC7, TSPYL6, TTN, UNC5C, UNC5D, USP53, USP6, VAV3, VGLL4, VPS13B, WDR45B, WDR97, XKR4, XKR9, YIPF3, ZBTB38, ZC3H12A, ZFP36L1, ZNF385D, ZNF432, ZNF496, ZNF638, ZNF713, ZNF718, ZNF804B, ZNF85, ZNF98
